Paper: PMC8350434
Gene lists read by software from the paper's tables and supplementary files (Rummagene). Names were converted to human gene symbols, whatever the organism studied; row order is not kept.

Column: bsr-41-bsr20204211.nxml--Core_genes
Caption: simvastatin had certain binding activity with MAPK1, MAPK14, MMP9, NFKBIA, CASP8, and PTGS2 (see **Table 5**)  Results of the molecular docking of the six core genes with simvastatinMAPK1MAPK14MMP9NFKBIACASP8PTGS2
Genes (6): CASP8 MAPK1 MAPK14 MMP9 NFKBIA PTGS2
